Source: Rummagene, which extracts columns of genes from supplementary tables. Genes are given as human symbols even where the study used another organism, and not in the table's order.

Genes (29): ARL4C BAK1 BAX BCL2 CASP6 CDC37 COL1A1 DAPK1 EYA2 FAT4 FBLN1 FOXN3 FZD1 GALNT1 GSTT2 HEBP2 HIPK2 IGFBP2 IGFBP4 POSTN RASD1 SCRG1 SOCS3 TGFBI TNFAIP6 TNFRSF11B TNFSF14 TNXB ZKSCAN1
Column: medi-95-e5669-s001.xls-Se-Gene_Symbol
Caption: Supplemental Digital Content

Paper: PMC5207552
